Paper: PMC10006233 (part 2 of 2)
Gene lists read by software from the paper's tables and supplementary files (Rummagene). Names were converted to human gene symbols, whatever the organism studied; row order is not kept.

Column: 41467_2023_36824_MOESM4_ESM.xlsx-pYome_Y-Unnamed_1
Genes (95): ABL1, ACLY, ACTB, ACTN1, AFAP1, ANXA2, APP, ARHGAP35, ARHGAP42, AXL, BCR, CALM3, CAV1, CAVIN1, CDCP1, CDK1, CDK2, CDK3, CDK5, CLDN11, CLTC, CORO1C, CTNNA1, DCBLD1, DCBLD2, DDR2, DLG1, DOK1, DYRK1B, EEF1A1, EGFR, ENO1, EPHA2, ESYT1, FGFR1, FLNA, GJA1, GSK3B, H3-3B, HIPK2, HIPK3, HP1BP3, HSPA4, IQGAP1, IRS1, ITGB1, KIRREL1, LDLR, LGALS1, LMO7, MAPK1, MAPK14, MAPK3, MAPK7, MPZL1, MYH9, NRP1, PABPC1, PDHA1, PEAK1, PGAM1, PIK3R1, PLCG1, PRKCD, PRP4K, PTK2, PTPN11, PTPRA, PTPRE, PTPRK, PTTG1IP, RIN1, RPS10, RPS27L, RPSA, SDC4, SDCBP, SHC1, SLC38A2, SNRNP70, SPTAN1, SPTBN1, STAT1, STAT3, TARS1, TLN1, TLN2, TNS2, TYK2, VASP, VCL, VIM, VTA1, YES1, ZDHHC5

Column: 41467_2023_36824_MOESM5_ESM.xlsx-IPA_Trans_Upstream_Analysis-IPA-Upstream_Regulators_of_Transcriptome_HS-5_Lyn-WT_vs_Lyn-KO
Genes (68): ANLN, BRD4, CAMP, CBX5, CBX7, CD36, CDK19, CIP2A, CLDN7, CLOCK, COL18A1, CST5, CTSG, E2F3, EHF, ESR1, EZH2, FOS, FOSL1, GAPDH, GLI1, GSTO1, HGF, HIC1, HIF1A, HLX, HMOX1, IL13, IL17A, IL1A, IL1B, IL4, IL6, ITGB1, JAG2, JUN, MRTFB, MYC, NEUROG1, NFKB1, OGA, PDLIM2, PGR, PRKCD, PTGS2, RARA, RELA, SMAD4, SMARCA4, SPP1, STAT3, STK11, TEAD1, TEAD2, TEAD3, TEAD4, TGFB1, TGM2, TLR4, TLR7, TNF, TP53, TP63, TP73, TREM1, WBP2, YAP1, ZEB1

Column: 41467_2023_36824_MOESM5_ESM.xlsx-IPA_Prot_Upstream_Analysis-IPA_Upstream_Regulators_in_Proteome_HS-5_Lyn-WT_vs_Lyn-KO
Genes (61): AR, ATF3, ATF4, BTK, CCND1, CD28, CD36, CD40LG, CDKN1A, CEBPB, CSF2, CST5, CTNNB1, CTSG, ECSIT, EIF2AK2, ERBB2, ESR1, FOS, GLI1, GSTO1, HIF1A, IFNA2, IFNG, IFNL1, IKBKE, IL13, IL15, IL18, IL1A, IL1B, IL3, JUN, JUNB, KDM5B, MAPK1, MRTFA, MYC, NFE2L2, NFKB1, NONO, NR3C1, NUPR1, OGA, PGR, PKM, RELA, SP1, STAT3, SYVN1, TGFB1, TGM2, TLR4, TLR7, TNF, TP53, TP63, TREM1, WBP2, WT1, YAP1

Column: 41467_2023_36824_MOESM5_ESM.xlsx-Expression2Kinase-Unnamed_1
Genes (236): ABL1, ABL2, ACVR2B, AKT1, AKT2, AKT3, ALK, ARAF, ATM, ATR, AURKA, AURKB, AXL, BAZ1B, BMPR1B, BMX, BRD2, BTK, CAMK1G, CAMK2A, CAMK2D, CAMK4, CAMKK1, CAMKK2, CDC7, CDK1, CDK16, CDK2, CDK3, CDK4, CDK5, CDK6, CDK7, CDK8, CDK9, CDKL2, CHEK1, CHEK2, CHUK, CSF1R, CSK, CSNK1A1, CSNK1D, CSNK1E, CSNK1G1, CSNK2A1, CSNK2A2, CSNK2B, DAPK1, DAPK3, DYRK1A, DYRK1B, DYRK2, DYRK3, EEF2K, EGFR, EIF2AK2, EPHA1, EPHA2, EPHA3, EPHA4, EPHA5, EPHA6, EPHA7, EPHA8, EPHB1, EPHB2, EPHB3, ERBB2, ERBB3, ERBB4, FER, FGFR1, FOXO3, FYN, GRK2, GRK5, GSK3A, GSK3B, HIPK1, HIPK2, HIPK4, IKBKB, IKBKE, ILK, INSR, IRAK1, JAK2, JAK3, KIT, LATS2, LCK, LMTK2, LRRK1, LRRK2, LYN, MAP2K1, MAP2K2, MAP2K3, MAP2K4, MAP2K5, MAP2K6, MAP2K7, MAP3K1, MAP3K10, MAP3K11, MAP3K14, MAP3K20, MAP3K3, MAP3K5, MAP3K6, MAP3K7, MAP3K8, MAP4K1, MAP4K4, MAP4K5, MAPK1, MAPK10, MAPK11, MAPK12, MAPK13, MAPK14, MAPK15, MAPK3, MAPK7, MAPK8, MAPK9, MAPKAPK2, MAPKAPK5, MARK2, MARK4, MAST1, MATK, MELK, MERTK, MET, MINK1, MOK, MTOR, NEK1, NEK2, NEK6, NLK, NTRK1, NUAK1, PAK1, PAK2, PAK3, PAK4, PAK5, PAK6, PBK, PDGFRB, PDK1, PDK2, PDPK1, PIK3CG, PIKFYVE, PIM1, PIM2, PIM3, PKD1, PKM, PKMYT1, PLK1, PLK2, PLK3, POMK, PRKAA1, PRKAA2, PRKACA, PRKACB, PRKCA, PRKCB, PRKCD, PRKCE, PRKCG, PRKCH, PRKCI, PRKCQ, PRKCZ, PRKD1, PRKD2, PRKDC, PRKG1, PRKX, PRRT2, PTK2, PTK6, RAF1, RET, RIPK1, RIPK2, RIPK3, ROR1, RPS6KA1, RPS6KA2, RPS6KA3, RPS6KA4, RPS6KA5, RPS6KA6, RPS6KB1, RPS6KB2, SCYL2, SGK1, SGK2, SGK3, SIK1, SMG1, SRC, STK11, STK17A, STK26, STK4, STK40, TAF1, TAOK1, TAOK3, TBK1, TEC, TGFBR1, TGFBR2, TLK1, TNK2, TP53RK, TRIB3, TRRAP, TTK, TTN, TYK2, TYRO3, UHMK1, ULK1, VRK1, VRK2, YES1

Column: 41467_2023_36824_MOESM5_ESM.xlsx-Expression2Kinase-Unnamed_6
Genes (166): ABL1, ABL2, ACVR1, AKT1, AKT2, AKT3, ALK, ATM, ATR, AURKA, AURKB, AURKC, AXL, BLK, BRD2, CAMK2A, CAMK2D, CAMK2G, CAMK4, CDC42BPG, CDK1, CDK16, CDK2, CDK20, CDK3, CDK4, CDK5, CDK6, CDK7, CDK8, CDK9, CDKN1B, CHEK1, CHEK2, CHUK, CSK, CSNK1A1, CSNK1D, CSNK1E, CSNK1G1, CSNK2A1, CSNK2A2, DMPK, DYRK1A, DYRK2, DYRK3, EGFR, EIF2AK2, EPHA8, EPHB1, EPHB3, ERBB2, ERBB3, FER, FGFR3, FYN, GRK2, GSK3A, GSK3B, HASPIN, HCK, HIPK2, IGF1R, IKBKB, IKBKE, INSR, IRAK1, JAK1, JAK2, JAK3, KIT, KRIT1, LCK, LYN, MAP2K1, MAP2K2, MAP2K3, MAP3K1, MAP3K20, MAP3K7, MAP3K8, MAP4K4, MAP4K5, MAPK1, MAPK10, MAPK11, MAPK14, MAPK3, MAPK6, MAPK8, MAPK9, MAPKAPK2, MARK2, MARK4, MELK, MERTK, MET, MOK, MTOR, NEK1, NEK2, NEK6, NLK, PAK1, PAK2, PBK, PCNA, PDGFRB, PIM1, PIM2, PKD1, PKM, PKMYT1, PKN1, PKN3, PLK1, PLK4, PRKAA1, PRKAA2, PRKACA, PRKACB, PRKCA, PRKCB, PRKCD, PRKCE, PRKCG, PRKCH, PRKCI, PRKCQ, PRKCZ, PRKD1, PRKDC, PRRT2, PTK2, PTK6, RAF1, RET, RIPK1, ROCK1, RPS6KA1, RPS6KA2, RPS6KA3, RPS6KA4, RPS6KA5, RPS6KB1, RPS6KB2, SGK1, SGK2, SGK3, SIK1, SRC, STK11, STK3, SYK, TAOK1, TBK1, TGFBR1, TGFBR2, TGM2, TLK1, TRRAP, TTK, TYK2, VRK1, WEE1, ZAP70

Column: 41467_2023_36824_MOESM6_ESM.xlsx-Fig_4b-Overview
Genes (14): ACTA2, CAV1, CCN2, COL1A1, CSF3, CXCL1, FAP, IL1A, IL6, ITGB1, LIF, PDGFRA, PDGFRB, PDPN

Column: 41467_2023_36824_MOESM6_ESM.xlsx-Fig_4b-Unnamed_6; 41467_2023_36824_MOESM6_ESM.xlsx-Fig_4b-Unnamed_13
Genes (13): ACTA2, CAV1, CCN2, CSF3, CXCL1, FAP, IL1A, IL6, ITGB1, LIF, PDGFRA, PDGFRB, PDPN
